Paper: PMC9196638
Source: Rummagene, which extracts columns of genes from supplementary tables. Genes are given as human symbols even where the study used another organism, and not in the table's order.

Column: DataSheet1.docx-1-Gene
Caption: Click here for additional data file
Genes (14): C2, DUSP3, FCER1G, LILRB2, LAIR1, SLC31A2, C3AR1, LILRB3, CD33, LILRB1, GBP1, SERPINA1, ADGRE2, VAMP5
